Source: Rummagene, which extracts columns of genes from supplementary tables. Genes are given as human symbols even where the study used another organism, and not in the table's order.

Genes (8): CAVIN3 COL1A2 DHRS3 DUSP23 KRT19 POU2F2 SCNN1A TGFBI
Column: 1471-2407-11-66.nxml--Symbol; 1471-2407-11-66.nxml--Gene; 1471-2407-11-66-S5.XLS-Blad1-Additional_file_5_The_selected_genes_analyzed_in_this_study; 1471-2407-11-66-S7.XLS-Blad2-Additional_file_7_Fold_change_in_gene_expression_between_various_tumour_characteristics
Caption: higher methylation frequency found in tumors from patients with an unfavorable outcome, see Figure **3**  Methylation Δbeta values (methylation frequencies) between various tumor characteristicsSCNN1APRKCDBPKRT19TGFBIPOU2F2DUSP23DHRS3COL1A2

Genes (352): ABCA7 ACAD11 ACTA2 ACTC1 ADAD2 ADGRG1 ADGRG5 AHNAK AHR ALDOC ALPL ANGPTL4 ANKRD1 ANKRD24 ANKRD30B APCDD1L AQP1 AQP3 ARAP3 ASMTL ATF5 ATG2A ATP1B2 ATP6V0D1 ATP8B3 BAIAP2 BCL2L12 BDKRB1 BHMT CA4 CACNA1G CALHM3 CALY CAVIN1 CAVIN3 CCK CCL20 CCN1 CCN2 CCNA1 CCNB3 CD44 CD9 CDCP1 CDKN1A CEBPD CEND1 CFAP251 CFD CGA CKM CLDN3 CLDN6 CLIC3 CLPTM1 COL11A1 COL8A1 COTL1 CPA4 CRABP2 CRACR2B CRISPLD2 CRMP1 CRYGD CSF2RA CSRNP1 CSRP1 CST6 CTAG2 CTCFL CTHRC1 CXCL8 CYB5R1 CYFIP2 CYP46A1 DAZL DECR2 DGKQ DHDH DHRS2 DHRS3 DNAH3 DNER DPEP3 DTNA DUSP23 DUSP5 EFHD1 EGR1 EGR2 EIF2AK4 EML2 EMP1 ERRFI1 ETV4 ETV5 EVI5 EVI5L FABP7 FAM43B FARSB FBLN2 FBN2 FCER1G FES FGFR3 FGFRL1 FKBP1A FLNC FOS FTCD FZD9 GADD45B GAGE12G GAGE4 GAGE5 GAGE6 GAGE7 GALR2 GCAT GCDH GCHFR GCNA GFPT2 GNA15 GNG7 GPSM3 GPX7 GRIN1 GRN H1-2 H2AB1 H2AJ HACD4 HAUS2 HBA2 HDGFL1 HELZ2 HERC5 HES4 HEY1 HLA-E HMOX1 HOXC6 HPCAL1 HPCAL4 HSPA1A HSPA2 ICA1 ICA1L ICAM2 IDH3A IER3 IFI30 IFI6 IGFBP3 IL11 IL15 IL1B IL1RN IRAK1 IRF7 IRGM ISLR2 ITPKA JAG2 JSRP1 KCNH3 KCNK12 KCNS1 KDELR3 KIF1A KISS1R KLF2 KRT17 KRT19 KRT8 KRT80 LAMB2 LAPTM5 LAT LCN1 LGALS1 LGMN LMNA LMOD3 LMTK3 LPAR5 LRCH4 LY6H MAGEA10 MAGEB2 MAGEB6B MARCHF2 MICA MINDY1 MRGPRF MSX1 MT1A MT1F MT1G MT1X MT2A MT3 MYEOV MYO5C NDN NDRG1 NEU1 NEUROG2 NHERF1 NKD2 NMRAL1 NNAT NOS3 NPAS1 NPC2 NPTX2 NPY NQO2 NXPH4 OSGIN1 PAGE2 PAGE2B PAGE5 PBLD PCDHB5 PDLIM7 PIP4K2B PLAT PLAU PLEK2 PLIN2 PLIN3 PLXNA3 PMEL PNMA5 PPP1R27 PPP1R2C PPP2R3A PRSS8 PTP4A2 PYY RAB34 RAB3IP RAC2 RAP1GAP RASSF7 RAX2 RBMY1E RBMY1J REEP6 RFTN1 RHBDD2 RHOXF1 RNF213 RPL10L RPL3L RRAS RTBDN RTL5 RUNDC3B S100A3 S100A4 SAT1 SDC4 SEPTIN4 SERPINB2 SERPINE1 SERPINE2 SERTAD1 SFN SH2D2A SIPA1 SLC12A8 SLC17A7 SLC25A18 SLC2A3 SLC30A3 SLC32A1 SLC5A8 SLC66A3 SLC8A2 SLC8B1 SLC9A1 SNU13 SOHLH2 SOX15 SOX18 SOX8 SPATA2L SPOCD1 SQSTM1 SRL SRXN1 STAT1 STC1 STOM TAF15 TCN2 TDRD1 TENT5B TENT5C TESC TFIP11 TFPI2 TGFBI TGM2 TIMP1 TINF2 TJP3 TKTL1 TM7SF2 TMEFF2 TMEM151A TMEM270 TMEM59L TNF TNFRSF12A TNNC2 TPM2 TRIP6 TRPM4 TRPV2 TSPO TUBA1C TUBA3C TUBA3E TUBA4A TUBB2B TUFT1 UGT2B7 USP49 VAMP8 VAT1 VCX VCX2 VCY VGF VWF WFS1 XAGE1B YBX2 YBX3 YRDC ZCCHC12 ZFP36 ZMYND10 ZNF223 ZNF467 ZNF786 ZNF93
Column: 1471-2407-11-66-S4.XLS-Blad1-Additional_file_4_List_of_genes_upregulated_by_treatment_in_the_respective_cell_lines
Caption: The NB cell lines showed great heterogeneity in the cell treatment experiments (additional file **4**)  Additional file 4Number of genes affected by treatment in the cell lines and number of genes with a beta value of more than 0.75 in the respective cell lines  Click here for file

Paper: PMC3045360
